Source: Rummagene, which extracts columns of genes from supplementary tables. Genes are given as human symbols even where the study used another organism, and not in the table's order.

Genes (124): AP2A1, AP2A2, AP2B1, AP2M1, AP2S1, APBB1, ATP2A1, ATP5F1A, ATP5F1B, ATP5F1C, ATP5F1D, ATP5F1E, ATP5MC1, ATP5MC2, ATP5PD, BACE2, BAD, BAX, BID, C1QA, C1QB, C1QC, C8B, C9, CACNA1F, CACNA1S, CALML3, CAPN1, CASP7, CASP8, CASP9, CCL5, CDK5, CLTB, COX4I1, COX4I2, COX5A, COX5B, COX6A2, COX6B2, COX7A1, COX8C, CREB3, CREB3L1, CREB3L3, CREB3L4, CYC1, DCTN1, DCTN2, DNALI1, FADD, FAS, GPR37, GPX1, GRIN1, GRIN2D, HAP1, HIP1, HSPA1A, HTRA2, IL1A, IL1B, IL6, ITPR1, ITPR2, ITPR3, MAP2K2, MAPK3, NCSTN, NDUFA10, NDUFA3, NDUFA7, NDUFA8, NDUFA9, NDUFAB1, NDUFB10, NDUFB2, NDUFB4, NDUFB6, NDUFB7, NDUFB8, NDUFB9, NDUFC2, NDUFS2, NDUFS3, NDUFS7, NDUFS8, NDUFV1, NOTCH1, PARK7, PINK1, PLCB2, PLCB3, POLR2A, POLR2E, POLR2F, POLR2I, PPP3R2, PRKN, PSEN1, PSEN2, REST, SDHA, SDHB, SDHC, SLC18A1, SLC25A5, SLC6A3, SNCAIP, SOD1, STIP1, TGM2, TH, TNF, TNFRSF1A, UBE2G2, UBE2J1, UBE2J2, UBE2L6, UCHL1, UQCRC1, UQCRQ, VDAC1, VDAC2
Column: mmc2.xlsx-HPAP-Unnamed_0
Caption: < 0.01, or our data and the PD model (p < 0.01) (Figures S2A–S2C; **Data S1**)  Data S1. Gene Profiling of Ifnb–/– Shows Association with Autophagy and Neurodegenerative Diseases, Related to Figure 2Core-enriched genes in GSEA pathways of autophagy-related; mTOR, Autophagy and Lysosome, and Neurodegenerative diseases; Huntington’s, Parkinson’s, Alzheimer’s and Prion disease (HPAP) pathways comparing Ifnb+/+ and Ifnb–/– mouse CGNs, Ifnb–/– with or without 24 hr rIFN-β (100 U/ml), n = 3

Genes (113): ABCA2, ABCB9, ACP2, ACP5, AGA, AKT3, AP1B1, AP1G1, AP1S2, AP3B1, AP3D1, AP3M1, AP3S1, AP4B1, AP4E1, AP4M1, AP4S1, ARSA, ASAH1, ATG12, ATG3, ATG4B, ATG4C, ATG5, ATP6AP1, ATP6V0A1, ATP6V0C, ATP6V0D1, ATP6V0D2, ATP6V1H, BECN1, BRAF, CAB39, CD68, CLN3, CLN5, CLTA, CLTC, CTNS, CTSB, CTSC, CTSD, CTSE, CTSF, CTSH, CTSK, CTSO, CTSS, CTSW, CTSZ, EIF4E, FUCA1, GABARAP, GABARAPL1, GABARAPL2, GALC, GBA1, GGA2, GGA3, GLA, GM2A, GNPTAB, GNPTG, GNS, GUSB, HEXA, HEXB, HIF1A, IDS, IDUA, IFNA2, IFNA5, IFNG, IGF2R, LAMP1, LAMP2, LAPTM4A, LAPTM5, LGMN, M6PR, MAN2B1, MAPK1, MCOLN1, NAGPA, NAPSA, NPC1, NPC2, PDPK1, PIK3C3, PIK3CA, PIK3R1, PIK3R3, PIK3R4, PPT1, PRKAA1, PRKAA2, PSAP, RHEB, RPS6KA3, RPS6KA6, RPS6KB1, RPS6KB2, SCARB2, SLC11A1, SLC17A5, SORT1, SUMF1, TPP1, TSC1, ULK1, ULK2, ULK3, VEGFC
Column: mmc2.xlsx-mTOR_Autophagy_Lysosomal-Unnamed_0

Paper: PMC4601085
